Paper: PMC3014083
Source: Rummagene, which extracts columns of genes from supplementary tables. Genes are given as human symbols even where the study used another organism, and not in the table's order.

Column: main.nxml--KLK
Caption: certain diseases is not always well defined, as shown in an overview disease matrix (**Table 5**)  Disease matrix for human kallikrein-related peptidases. The double dots indicate confirmed and the single dots putative roles in the respective disease, also in cases when the KLK is used as a disease marker or acts as a tumor suppressorProstateKLK1KLK2KLK3KLK4KLK5KLK6KLK7KLK8KLK10KLK11KLK13KLK14
Genes (12): KLK1, KLK10, KLK11, KLK13, KLK14, KLK2, KLK3, KLK4, KLK5, KLK6, KLK7, KLK8
